Paper: PMC11053095
Source: Rummagene, which extracts columns of genes from supplementary tables. Genes are given as human symbols even where the study used another organism, and not in the table's order.

Column: 41401_2023_1219_MOESM1_ESM.docx-1-Antibodies
Genes (8): ABCB1, ABCC1, ABCG2, GLI2, GLI3, HNF1A, PTCH1, SHH

Column: 41401_2023_1219_MOESM1_ESM.docx-2-Primer
Genes (10): ABCB1, GLI2, GLI3, HNF1A, HNF1B, HOXD10, HOXD9, MYB, PTCH1, SHH
